Paper: PMC5039708 (part 1 of 2)
Gene lists read by software from the paper's tables and supplementary files (Rummagene). Names were converted to human gene symbols, whatever the organism studied; row order is not kept.

Column: srep34288-s1.xls-UNSWCD_Q_0_05-ENSEMBL_ID
Caption: Supplementary Dataset 1
Genes (85): ZFP36L2, LDLR, NRXN3, TUFT1, EREG, BIRC3, ACOXL, MYL11, ADGRF1, KLF10, SESN2, RPS28, SAMD4A, RPS3A, SLC38A2, TJP1, VLDLR, ADM2, ATG9B, LMO7, NOS2, SPTBN1, TP53INP1, STC2, TRIB3, JMJD1C, PRLR, AKTIP, LRRN4, INHBE, HSPA1B, PSPC1, PMP22, PPP1R14B, PPP1R15A, FUT1, ARRDC4, NR1D2, NRCAM, SLC1A3, FOXO3, CYP1A1, MT1F, MBNL2, HEG1, CLDN1, GPX1, ATF3, EDC3, TNFRSF10B, TFF3, MT1X, CLDN2, ERN1, HMGCS1, VEGFA, HMGCS2, OLFML1, NPPB, INSIG1, JAG1, PLCB1, PLEKHH2, MXD1, CCL2, PCDH19, MT2A, SLC2A14, GRHL2, VIPR1, CYP1B1, SESN3, PLEKHG4B, NIBAN1, MAMDC2, AMOTL2, TAP1, FBP1, SLC7A11, GDF15, MT1E, SQLE, DHRS2, SLC7A1, SELENOH

Column: srep34288-s1.xls-UNSWCD_Q_0_05-Symbol
Caption: Supplementary Dataset 1
Genes (88): GPX1, RPS3A, MT1F, CCL2, DHRS2, CLDN2, HMGCS1, GRHL2, FOXO3, AKTIP, HEG1, HMGCS2, TFF3, ARRDC4, MT1E, TAP1, INSIG1, FUT1, BIRC3, NIBAN1, TRIB3, CYP1A1, SLC7A1, ATF3, MXD1, PPP1R14B, MARCKS, SLC38A2, VIPR1, MYL11, LRRN4, AMOTL2, PMP22, SLC2A14, PSPC1, OLFML1, LDLR, STC2, TNFRSF10B, PLEKHH2, SPTBN1, INHBE, ZFP36L2, EDC3, PPP1R15A, HSPA1B, ERN1, FBP1, CYP1B1, NRCAM, JAG1, GDF15, PLCB1, PRLR, VLDLR, TUFT1, TXNIP, MT1X, MT2A, SESN2, CLDN1, TP53INP1, ADM2, ADGRF1, MBNL2, SELENOH, RPS28, JMJD1C, ACOXL, SLC1A3, NR1D2, NRXN3, EREG, SLC7A11, SAMD4A, MAMDC2, NOS2, KLF10, TJP1, PLEKHG4B, ATG9B, SQLE, LMO7, VEGFA, SESN3, NPPB, IKBKE, PCDH19

Column: srep34288-s1.xls-UNSWCD_Q_0_1-Upregulated
Caption: Supplementary Dataset 1
Genes (138): OLFML1, KLF10, DHRS2, CDH4, PPP1R15A, BIRC3, MT1F, LRRN4, PSAT1, GDF15, SELENOH, PTPRH, MT1E, ROMO1, TAP1, KANK4, PRLR, UCP2, SPTBN1, MT1X, DGAT2, TJP1, HMGCS1, EDC3, FUT1, CD55, SLC7A11, MBNL2, JAG1, PLCB1, PSPC1, MYL11, SCEL, RPS3A, EGR1, FOXO3, FGFR1, NOS2, MEIS2, ACOXL, PLEKHG4B, MARVELD1, SLC38A1, MCOLN3, ATF3, SLC2A14, LDLR, CLDN2, SESN2, FTL, NRXN3, VEGFA, STC2, SSBP3, CHCHD10, HMGCR, PPP1R14B, NRCAM, CLDN1, MSMO1, CD109, SLC1A3, EREG, PLEKHH2, SLC1A4, IZUMO1, EFNA2, SESN3, PMP22, TFF3, SLC38A2, JMJD1C, TUFT1, DCAF6, MTHFD2, VLDLR, ZNF608, VIPR1, ADM2, TES, ADGRF1, LMO7, AKTIP, RPS28, SLC7A1, HEG1, LATS2, SEMA3C, SLCO2A1, CYP1A1, PSD3, NR1D2, ZFP36L2, MAMDC2, CHKA, PTPN13, RPL35, TRIB3, RGS19, PER3, SELENOW, HOXA13, TRIM45, SYDE2, MXD1, AMOTL2, SLC30A2, LFNG, ARRDC4, ERN1, FBP1, NIBAN1, ACTG1, CCL2, ATG9B, TNFRSF10B, MFAP5, MICAL2, TP53INP1, CHD2, SAMD4A, MT2A, PCDH19, ALDH3A1, CA14, SQLE, SPIRE1, HSPA1B, NPPB, CTXND1, GPX1, CYP1B1, FUOM, GRHL2, INSIG1, HMGCS2, INHBE, ZNF853

Column: srep34288-s1.xls-UNSWCD_Q_0_1-Unnamed_7
Caption: Supplementary Dataset 1
Genes (142): MCOLN3, MICAL2, MBNL2, NR1D2, SYDE2, SPTBN1, MFAP5, CCL2, MARVELD1, FBP1, HSPA1B, LRRN4, JAG1, NRXN3, PMP22, CHCHD10, EDC3, PLEKHG4B, EGR1, LDLR, LFNG, CA14, SLC38A2, ACTG1, CD55, PLCB1, MARCKS, CDH4, NIBAN1, VEGFA, HMGCR, SPIRE1, MXD1, SESN2, NRCAM, TRIB3, NBPF20, RGS19, SELENOH, BIRC3, VIPR1, MT1F, SLC2A14, HMGCS2, SSBP3, CLDN1, PPP1R15A, GDF15, TAP1, CHD2, PTPRH, CYP1B1, AKTIP, ZNF608, NOS2, TNFRSF10B, TP53INP1, RPL35, GPX1, ARRDC4, AMOTL2, SLC1A3, JMJD1C, PPP1R14B, SLCO2A1, ZFP36L2, SAMD4A, SELENOW, FOXO3, HMGCS1, VLDLR, MT2A, PTPN13, TRIM45, MSMO1, CLDN2, ZNF853, ATF3, MT1E, IKBKE, NPPB, TJP1, HOXA13, PCDH19, ALDH3A1, LATS2, EREG, UCP2, FTL, FGFR1, SESN3, MYL11, ADGRF1, GRHL2, INHBE, INSIG1, ERN1, FUOM, CYP1A1, SQLE, ACOXL, SLC30A2, OLFML1, TUFT1, MTHFD2, TES, TXNIP, DHRS2, DGAT2, SEMA3C, SLC1A4, MAMDC2, CD109, ATG9B, PSD3, KLF10, SLC7A11, ROMO1, SLC38A1, PRLR, LMO7, HEG1, IZUMO1, PLEKHH2, TFF3, RPS3A, DCAF6, KANK4, SLC7A1, SCEL, RPS28, TBC1D3F, MT1X, CHKA, PSAT1, MEIS2, FUT1, PER3, EFNA2, PSPC1, ADM2, STC2

Column: srep34288-s1.xls-BAA-1457_FC_1_5_Q_0_05-ENSEMBL_ID
Caption: Supplementary Dataset 1
Genes (1060): AGFG2, TMEM184A, FLT1, SRM, ETS2, ARL4A, MYH7B, CLUH, IL17D, BICDL1, CAVIN4, ZBTB25, FEN1, HSF2BP, MCM10, PROM1, CYBRD1, SH2B2, EPHA3, TIGAR, NAA15, PNO1, ADM5, EXO5, PYCR3, NOCT, ADCY3, WDR62, ITPRIPL1, GPRIN1, SERPINE1, TP53RK, OBSL1, ITGA1, KPNA2, MPC1, DLX2, EGLN1, MAPK8IP1, HEATR5A, PPP1R3C, TGFB3, PDGFRB, NEDD9, HNRNPAB, STC1, CSF1R, SLC7A8, SYDE1, LMNTD2, SCN4B, MAP3K14, AEN, PLA2G4D, DNAAF2, EHD2, ZHX2, GALNT10, NPPB, FRMD6, TRIM3, PNMA2, NDRG1, KLF16, XXYLT1, CGB5, AGT, GPR37L1, ADM, OLFM2, TYMP, PINX1, TRPM2, LOC102723971, GINS3, NCR1, MEX3D, GOLIM4, SYNE3, IZUMO4, RMC1, ICMT, GPR32, GABRA2, ZBTB47, GRWD1, CLCN4, CCKBR, HERC3, PPP1R16B, DLL1, SLC4A11, MPP3, HIVEP2, BAK1, LHX8, KIF21B, FAM228B, TNFAIP6, PRELID2, GINS4, SPOCK1, POP5, PITPNM1, EDDM3A, FRAT1, AKIRIN1, RSPO1, ENO2, POU5F1B, GPR83, SP5, COL4A2, WNT7B, TIMD4, PRPS2, AP1S3, SHROOM1, TSHZ3, HID1, PCNA, TSC22D3, TGM2, CENPN, CFAP157, CAV1, SYT8, CSF1, SLC25A10, ATP5MC1, EFEMP2, HCCS, MAFA, CTXN1, BCL3, PPARGC1B, ALDOC, POLR3K, LAMA1, RANGRF, PA2G4, PPM1J, MGAM2, TMEM74B, OPRK1, SAP30, ANKRD24, CEBPB, ACP5, FHIP1A, TTC22, TAMALIN, B3GNT4, IL17RB, CD248, AK4, PDCD4, FSTL3, SDK2, RNF24, TRIM9, H4C16, TEAD2, SLC16A10, GART, DLK2, TLCD1, TBC1D8, ACP3, HYOU1, DUSP2, VASN, ITGB6, MXI1, CENPM, PLOD2, CENPI, CENPO, SHISA6, RND2, SCLY, SNRNP40, SLCO2B1, ISG20, VLDLR, SLC52A2, GMNN, ASRGL1, POLR1G, SNURF, WNT1, BSND, INSIG2, KREMEN1, CCT5, ST8SIA6, PRR7, MFSD2A, MT1F, RANGAP1, PPP1R3E, HAVCR1, CCN4, NR3C1, ZCCHC2, SLC38A12, ARLN, MYH6, SIGMAR1, MARCKSL1, PITPNC1, UPK1A, TRIM14, JAM3, MON1A, FLAD1, BCL7A, THEM4, TCOF1, PDE10A, SNAI2, KIT, GPRC5B, DCTPP1, LMNB2, ARL4D, IDH3A, PNCK, MAP4K4, TRAM2, PSMD1, CHD4, GNG2, RNF157, NOC4L, PDSS1, CCL28, CAMKK2, GDF9, TRAPPC14, MEGF9, RHBDD3, WDR4, CHRNB4, CADM4, EOGT, PGAM5, KLHL25, YPEL2, ERMAP, SACK1D, MIMS2, SIRAL1, IKZF2, BNIP3L, IRS2, DPYSL5, TTC13, FOXJ2, TRPC6, TNFRSF14, CCN1, GRIP2, SERPINB2, PI4K2A, RABEPK, PLB1, KCNN1, CCNO, PAX7, BHLHA15, HMGCL, ARVCF, CLSPN, KIAA1755, TUB, BMP6, XKR6, ADAMTS17, CCDC66, TFEB, PFKFB3, CREG2, ITPR2, MINDY4, CFAP74, RAB3A, ANKRD33, PROSER2, LIG4, NDOR1, HARBI1, ARHGEF40, EEF2KMT, ABHD15, PODXL2, NOXRED1, RPL36A, CEBPA, LRRC7, DIRAS2, CYCS, USB1, TMEM61, CCT6A, PGM1, WDR77, EGLN3, AMBN, WHRN, E2F2, LY6K, IDI1, DDIAS, IFIT1, TGFB1, TOR3A, BHLHE41, ROGDI, SEMA5A, FANK1, ARHGAP45, HAUS7, EFNB1, TUBB8B, TMPRSS4, TLR7, IMPA2, ANKRD37, RHBDD2, BDKRB2, GPHRA, AUTS2, CDC6, JUN, RIMKLA, POP1, RFX5, RASGRF1, PUS1, MEX3B, UBASH3B, ASPNAT, TBC1D24, CIART, SLCO4A1, NOLC1, SYTL2, MAOA, PGBD2, CD72, LTV1, DEGS2, POLR3B, PHOSPHO1, DPP7, CPNE9, TSPAN13, KCTD12, SRRT, RAB20, CHDH, ATAD3B, LINGO3, BRICD5, IFIT5, GRHL3, PNPT1, ACLY, LEF1, FLRT1, FGF11, NFIL3, CNDP1, CGNL1, SLC25A29, APOBEC3H, CCNI2, KCNF1, FERMT3, TMEM45A, ASB2, ABCC4, GSKIP, HILPDA, ZNF618, DBP, WNT2B, NPL, JPT1, FAM171A1, LMTK1, SDC3, MPI, GMPPB, TAF13, LRP8, XAGE2, CHRM3, MAPRE2, MYLK4, HLA-DRA, BRME1, CADPS2, MRPL4, RFTN1, PPARGC1A, STRIP2, SLC25A44, MRGPRX1, KLHDC7B, HTRA3, CCDC137, HAND1, KIF19, PCSK6, SETMAR, COL1A2, DHCR24, HNRNPM, ZYG11A, ZNF395, EDN3, SLC11A1, C17orf107, PRTN3, CAND2, ZFAND4, EEF1E1, CCDC86, SLC6A8, AJM1, PTPRCAP, WNT3, FHAD1, RRAGD, ABCF2, FBXL6, PREX1, ACAP1, TEDC1, SORL1, TBX2, TP53AIP1, RNASEH1, AGXT, CLEC4C, VIT, CCNJ, BNIP3, CPM, CEBPD, ZNF608, MPZL2, DECR2, STIP1, KCNK5, TNFSF10, TEX14, ABLIM1, TOMM40L, EMP3, P3H2, SRPK1, C8G, MT1E, LRRC4B, STOX1, VWF, DTD2, ACTR3B, HSPA12B, PRF1, C14orf180, HAVCR2, MAPK8IP2, ANG, EIF3CL, CCDC183, KLHL31, HAS3, DIO3, DDX5, PCP4L1, CDKN2D, ICAM1, VCP, SCN1B, TMEM178B, SLC30A10, S100A7, HMCN2, LOXL3, TSEN15, TRAPPC4, PGBD1, HOXA4, RGS17, HSPA6, LARP4, SEC14L2, ELMOD1, MPDZ, VARS1, DSP, BZW1, OGFOD1, HIP1R, FANCE, VIM, MARS2, KLF6, LILRA6, SLC25A48, SARDH, RYR3, SPIRE1, C8orf58, GATA5, AMH, NFE2L3, RORA, ABHD3, TH, SP9, QRICH2, ITPK1, IL1R1, EYA2, GABRD, KLHL35, PWWP3A, MCOLN2, KRT80, LOXL2, CDA, CARD10, SIRPA, NEK6, SLC7A6, TVP23A, SLC19A1, PLXNA4, GPR153, PLAA, TMT1A, GSN, S1PR3, PPP1R27, GRIN3B, CHRD, GBP2, GPRC5C, NME1, PLCXD3, ACOT11, CHAC2, SPIB, ANAPC7, CDKN1C, NCKAP5, FAM162A, TIGD5, NAALADL2, CYP2W1, RAB6C, SERPINF2, GLRX2, SLC2A12, MGAT3, ETS1, P4HA1, CRY1, CRB2, STBD1, VSIG10L, FASN, CCSAP, GFUS, PDE4C, PXYLP1, NUDT17, BAG2, OTULINL, ME2, PCOLCE2, ERBB4, CYP46A1, CYP2C18, LRP2BP, CRYBA2, RUBCNL, ENTPD7, CST6, NINJ1, CYP24A1, RTN4IP1, AMPD3, ADGRA2, SCGB2B2, MT2A, TET1, RRM2, ADRM1, PAGE4, UBTF, IL10RA, STXBP4, AHSA1, GIPR, NOP56, VSTM2L, SYNC, SLCO2A1, MAT2A, PSMD11, EFNA3, METTL1, NPEPPS, PRKN, ALDH3B1, TRIM55, FICD, KRT17, LHFPL6, VEGFA, ZBTB46, ICAM5, INHBA, AUNIP, DOCK11, FAIM, FRMD3, PGK1, ACTR1A, FGD5, IL15RA, TAC4, FTSJ3, CNIH2, SLC6A9, AK1, MRPL12, SRP19, DOCK3, THAP8, MUC1, ATAD3A, CHRNA5, ASGR2, TEX9, PTP4A3, RCAN1, HK2, ITGAM, ATRIP, PDK3, ABCA2, POLR2K, SCML4, P4HA2, NUDC, C1QTNF12, GOLGA8A, LGALS14, WDR54, SOX7, GRIN2A, COL5A1, ELL2, HDGFL3, POLR3G, LDLRAP1, ACAT2, MYEOV, NHERF2, FOXI1, SOX2, GPATCH4, NOP2, MRAS, RRBP1, LDHA, SLC2A6, SAMD14, SEMA3F, ARRDC3, FHL2, PTPRN, RDH11, DPH3, DDX21, SPSB2, PPFIA4, BRI3BP, LZTS1, CLIC5, SNX19, CHORDC1, GAD1, DOLK, SESTD1, EMC8, RECK, PKD1L2, MPV17L2, CDCA7L, SLC34A2, ARSB, PSME3, CRELD2, DNAH8, MAP3K8, NOL3, PODXL, GPR75, EVA1A, ARPC5L, TST, RASL11B, MXD4, XKR7, VWCE, DUSP15, GPR146, IQSEC3, CAMK1D, SLC9C2, SLC22A15, SLC2A9, SPNS2, IL2RB, GJB3, RFESD, LGALS16, CCR7, CYP26A1, LIPE, PNMT, NIN, POLR2L, GLIPR2, NCKIPSD, OAF, SMPDL3B, GALNT6, GCM1, CCDC126, DAPK1, RGPD5, SPINDOC, MUC16, TWNK, LIMCH1, CALHM6, MSRA, MYO15A, GRIN1, GPRC5A, SLC4A7, AMD1, DENND2A, EDAR, FAT2, PCSK1N, LGR5, ZNF469, AQP1, HES6, CITED2, ENTREP2, TLE3, SOST, TRNT1, FKBP5, IPO13, THPO, TRANK1, TMEM50B, SNX32, AMER1, PARD6G, ABLIM3, CATIP, CA12, KCTD11, MGAM, CRABP2, PAOX, ALDH1B1, TRAPPC5, NRXN3, KIAA0930, LRRC15, ATXN1, CCT3, RBM43, FAM89B, NGFR, ENG, NPR3, LYAR, UAP1L1, AHNAK2, DGKE, E2F7, HSPH1, ZMPSTE24, C1orf216, ZSCAN16, CCDC74B, CIMAP1B, LAMB3, SLC25A15, FBXW12, ZNF292, CIITA, ZC3H6, ATP6V0A2, HSF4, TEX30, ANKZF1, LIN7A, MICALL2, CARD19, SPAG4, TMEM201, SLC33A2, LONRF3, PRADC1, CTTNBP2, INHA, PPP1R3G, INHBB, ZFTA, SBK1, THBS1, TSPAN33, CCNJL, PFKFB4, GIPC2, SRPRB, APOA5, KHK, PPP2R2C, STX2, LRR1, PTPRH, SERPINB6, LANCL3, EPHB2, KCNK3, POFUT4, TCF7, GPR39, NCMAP, HSPA8, PCNX3, C17orf67, HMGCS1, PRR5L, H2AX, SLC30A2, LIF, ALX1, UBE2Q2, RCSD1, LUM, GJA3, COMMD5, PRIMA1, SOX9, LETM1, PAQR4, PROX1, DNAJB11, EPM2A, LTBP2, CEP41, RUVBL1, FOS, ELAC1, NXPE3, ZNF10, PPP2R2B, DOCK2, GTF2A2, ANKRD1, DCLRE1B, RRS1, AHNAK, SLC27A2, EGFR, NREP, SPRY1, PSME4, AGMAT, SLC37A2, DLGAP2, NOL6, WSB1, NOG, BHLHE40, RNF223, CRISPLD2, DNMT3B, RBPMS2, BEND3, MTARC1, HSPE1, AXL, SLC22A4, KCNIP2, PYGB, CDK5R1, HEATR3, WIPF3, STK38L, SLC4A4, PASK, ESCO2, COL11A2, FSCN2, PID1, APOBEC3D, FYB1, PCGF6, DNAJA1, ANKLE1, ADAP2, TUBG1, DEFB132, LCN15, SDF2L1, WNK2, TSPAN1, PRDM1, PLAC8, FAM20A, LHX2, RNF152, ALOX5, ZWILCH, NTNG2, NUDT8, BRMS1L, TNNT3, CX3CR1, PIK3R3, UFD1, DDC, GBE1, PRR15, SH3RF3, TRPA1, FTH1, TMEM165, HMOX1, EIF5AL1, MRPL53, PRR9, MMP17, CYP1A1, SVOP, HTRA1, HCN4, SNCG, TACR1, STYK1, ELOVL7, TSPAN2, PLEK2, BORCS6, CST2, TLR3, GPI, MLYCD, B4GALNT1, ELMO2, MMP11, SLN, SLC16A6, PXDN, MTMR11, MAGEA10, ZNF396, MTFP1, BIRC7, C14orf132, RUSC1, PGP, LMNB1, TREML2, PITPNM3, RASGRP3, CXCL14, ECE1, ZNF35, CYP1B1, C19orf67, RGL1, GABBR2, ERO1A, DKC1, PDGFB, UCHL1, BOC, NLRP9, CTPS1, NRN1, CCDC27, LTF, ELOVL4, E2F1, CGAS, MSI1, ARL13B, BMPER, WDR76, UNC13C, ARHGEF4, GRM4, TBX1, KIF1C, DDIT4, COQ10B, KBTBD8, TOMM40, EBI3, TIPIN, CDC25A, CEMIP, C2CD2L, FRMPD1, PPIL1, ABCB8, LPIN3, SLC27A4, LSM10, SLC16A3, TTC7A, PRDM16, DDIT4L, PHTF1, PHLPP2, COA7, PADI1, ASPHD2, PCP2, FAM13A, LARGE2, MT1X, PDK1, RELT, LIMK1, GPR78, MFAP3L, HEY1, CFAP96, GAS1

Column: srep34288-s1.xls-BAA-1457_FC_1_5_Q_0_05-Symbol
Caption: Supplementary Dataset 1
Genes (1071): ACAP1, ICAM5, MYO15A, GATA5, ITPRIPL1, PRADC1, NPR3, NOG, DHRS11, GPRC5C, EEF2KMT, IL15RA, KLHDC7B, FRAT1, RBPMS2, DDX21, DNAJA1, HOXA4, WDR4, RORA, BMPER, GPRC5B, EEF1E1, HCN4, HMGCL, SNURF, C1QTNF12, SOST, PLA2G4D, PITPNM1, CHRM3, DIRAS2, ATP5MC1, TMEM45A, ARL4A, CIITA, SNRNP40, ADRM1, NCR1, KLF16, PGK1, TRIM9, DPH3, CFAP96, TTC13, MARCKSL1, CYP1B1, DNAH8, PREX1, THEM4, ERBB4, MAP3K14, SLC7A6, EMC8, CHRNB4, TMEM74B, DHCR24, FGF11, FHIP1A, SLC16A3, ABLIM1, SCN4B, PRDM1, ENTREP2, XKR6, LHX8, RGS17, PAQR4, CCDC74B, IMPA2, ZYG11A, SLC30A2, SIGMAR1, PRELID2, EDDM3A, PCGF6, SLC16A6, SLC25A44, IDI1, CCKBR, GALNT10, POU5F1B, BRICD5, GIPC2, ZNF608, ATXN1, SNX19, TUBG1, NOP56, FAM13A, PNPT1, PAGE4, GALNT6, TRAPPC14, AEN, WDR54, C17orf67, SRP19, MIMS2, POLR3G, ZNF618, RNF24, MPDZ, GTF2A2, EBI3, GNG2, DPYSL5, PKD1L2, FANCE, FEN1, EDAR, ECE1, ARHGEF4, ICAM1, TEAD2, DSP, PYGB, RNF223, TRNT1, ARRDC3, UHRF1, ITGAM, SLC52A2, MXD4, CIMAP1B, CA12, ELMOD1, GIPR, ANKLE1, NOC4L, TRANK1, E2F2, NINJ1, GMNN, NRN1, RYR3, SLC4A11, GAS1, NAALADL2, RAB6C, UPK1A, RANGAP1, HTRA3, CYCS, CCDC126, DCLRE1B, ALX1, SLC38A12, CCR7, BHLHA15, ZC3H6, PPP1R27, THAP8, COQ10B, TYMP, DGKE, PPP2R2C, MAT2A, DDIAS, PTPRH, IKZF2, LMNTD2, BRMS1L, MRAS, ITPR2, TGM2, MRPL4, LOXL2, CAV1, ELOVL7, ZFTA, SLC7A8, TNFAIP6, FOS, TNFRSF14, SLC16A10, LMTK1, COL4A2, ELOVL4, INHA, NEDD9, CYP26A1, WNK2, GOLIM4, LIN7A, PGBD1, PRR9, ZBTB46, CDC6, MEX3D, TRIM55, TLE3, SDF2L1, RRS1, PIK3R3, CDK5R1, IL17D, NHERF2, TOMM40, GBE1, LIMCH1, TMEM178B, AMH, TLR3, HLA-DRA, SCLY, SP9, CRY1, UBE2Q2, PCP4L1, WDR76, CYBRD1, LETM1, LGALS14, PRDM16, SEC14L2, SLC6A8, SEMA3F, PPP1R16B, ELL2, LIG4, POFUT4, HAUS7, HSF2BP, LARP4, DECR2, TAF13, POLR3B, BICDL1, NUDT8, GPATCH4, DDIT4, PDGFB, POP5, SYNE3, GSKIP, CCL28, SLC30A10, CRYBA2, PHLPP2, RUSC1, ZSCAN16, FRMPD1, DOCK11, RUBCNL, GPR83, B4GALNT1, WDR77, DUSP2, HARBI1, P4HA1, ZBTB47, TMEM201, BAG2, PRR5L, CCN1, BCL7A, SEMA5A, GLIPR2, DLL1, APOA5, PAX7, ACOT11, CGAS, SPRY1, SRM, DDC, SCGB2B2, FOXJ2, RRM2, ANKRD33, GJA3, WHRN, SLC27A4, SPOCK1, PPARGC1A, DLK2, EPM2A, H4C16, MPC1, HCCS, DKC1, CHN2, NPEPPS, TAC4, GRIP2, CHORDC1, HEATR3, GBP2, ETS1, SAMD14, NOXRED1, SLC2A6, ASPNAT, BMP6, VEGFA, LUM, LTBP2, GRIN2A, RNF152, TMEM61, ADAP2, PPP2R2B, TSEN15, AP1S3, SLC22A4, SCML4, PFKFB3, ZNF292, MT1F, LDHA, RFTN1, ATAD3B, PRF1, BNIP3L, BEND3, FAM20A, ZFAND4, SVOP, CLEC4C, CCDC183, RHBDD2, CSF1, VSTM2L, CDKN1C, MCM10, TBX1, SDC3, CRISPLD2, SERPINE1, BIRC7, CITED2, AMPD3, SHROOM1, GABBR2, ZNF469, TRPC6, LINGO3, CCDC86, GPR153, BAK1, PGP, WNT1, NDOR1, PPM1J, NREP, EHD2, TBC1D8, PLCXD3, MPP3, SLN, CAND2, LHX2, OBSL1, SCN1B, TNNT3, TOR3A, ALDH3B1, SBK1, PDSS1, CALHM6, KIF21B, RAB20, TH, SRPRB, GRIN1, WNT7B, PRR15, HSPH1, PPP1R3G, HAND1, SIRAL1, LAMB3, LARGE2, ISG20, GMPPB, LRR1, SLC11A1, NPPB, MRGPRX1, CFAP74, AKIRIN1, ASRGL1, LGR5, RNASEH1, ADM5, MFAP3L, NIN, TBC1D24, ANG, MLYCD, TMEM50B, DEFB132, CTXN1, LGALS16, FHAD1, EGFR, BHLHE41, ACAT2, ANKRD1, TBC1D3F, PDK1, DIO3, DENND2A, GPRIN1, FERMT3, RASGRP3, HYOU1, VSIG10L, PDK3, TBC1D3, EIF3CL, LCN15, IL17RB, LAMA1, EOGT, MAP3K8, RUVBL1, ASGR2, AK1, SPNS2, HEATR5A, KCNIP2, CADM4, DDX5, TAMALIN, GSN, AUTS2, CENPM, SLCO2A1, ME2, KIT, MUC16, ATP6V0A2, SERPINF2, MICALL2, OTULINL, CPM, RHBDD3, ARVCF, SRRT, TEX30, XXYLT1, ACACA, YPEL2, CHDH, GOLGA8A, ZBTB25, CYP24A1, HSPA12B, TGFB3, MGAT3, ETS2, AHSA1, SLC4A7, PCP2, FBXW12, RABEPK, POLR3K, TSHZ3, CATIP, HMGCS1, COMMD5, C19orf67, P3H2, CEBPD, PALM2AKAP2, PNMT, GPI, TRAPPC5, COL5A1, RNF157, MAGEA10, VIT, NAA15, CEMIP, JUN, ESCO2, TSPAN13, H2AX, DTD2, E2F7, DCTPP1, HILPDA, AXL, CLUH, FAT2, PRIMA1, SLC25A48, PXYLP1, ACTR1A, AK4, FANK1, SNCG, TACR1, UNC13C, PPFIA4, BOC, MT2A, NCMAP, ABCA2, STX2, PITPNC1, MGAM, PCOLCE2, ENG, DDIT4L, PNCK, RIMKLA, MINDY4, PUS1, ABCC4, CYP2W1, GPR39, SESTD1, PRKN, HEY1, SH3RF3, TET1, KPNA2, TIGD5, NPL, DOCK3, KLF6, ABLIM3, MTFP1, ZCCHC2, CCT3, SLC19A1, MON1A, CCDC66, CDA, NR3C1, NOP2, SLC34A2, NTNG2, MEX3B, GPR75, MEGF9, STOX1, GPR146, NOL6, ENO2, AUNIP, GRM4, HIP1R, CDCA7L, CDKN2D, SOX2, RASL11B, TVP23A, GINS3, ATRIP, ARL13B, HK2, DNMT3B, RANGRF, GABRA2, PLAA, TP53RK, ZWILCH, PODXL2, PDE4C, PTPRCAP, TOMM40L, COL11A2, ADM, RDH11, SLC22A15, RRBP1, GPRC5A, ALDH1B1, PRPS2, OAF, SPIRE1, MYEOV, DNAAF2, NFIL3, LTV1, MSI1, SPSB2, CD248, KCNK3, KCTD12, HES6, SLCO2B1, ANKRD37, MPZL2, AGT, GRHL3, CCN4, MAFA, TGFB1, CIART, CEBPA, NFE2L3, PI4K2A, SP5, SLC25A29, ARSB, MTMR11, NXPE3, FAM228B, PLAC8, ITGA1, GRWD1, CTPS1, FLAD1, GCM1, TNFSF10, PSMD1, FAIM, KLHL23, KRT80, FBXL6, S100A7, IL2RB, TRPM2, UBTF, NME1, PLXNA4, KRT17, ARPC5L, SLC25A15, LRRC7, ADAMTS17, HIVEP2, GPHRA, E2F1, GPR32, RECK, CARD19, IRS2, GFUS, TLCD1, TTC22, RFX5, TMT1A, TLR7, APOBEC3D, KLHL25, MAPK8IP2, TSC22D3, GABRQ, NRXN3, CYP46A1, FAM171A1, GART, PID1, PLOD2, EGLN1, C17orf107, CST6, BNIP3, WDR62, EDN3, KCTD11, TIGAR, WSB1, ACTR3B, PROM1, VWF, COL1A2, C14orf180, TMEM184A, CCSAP, SORL1, CRB2, TEX9, FAM162A, CFAP157, HAS3, CRELD2, PDCD4, CENPN, UAP1L1, MARCKS, MXI1, CLIC5, NGFR, RBM43, GPR37L1, METTL1, RGL1, SPIB, NOL12, STIP1, LY6K, HNRNPM, CLSPN, ZNF35, AHNAK, PASK, XKR7, SDK2, SLC33A2, APOBEC3H, PLEK2, SERPINB6, CPNE9, PARD6G, TRIM14, VLDLR, PCSK1N, PCSK6, FRMD6, TTC7A, STK38L, CCNQ, OGFOD1, HAVCR1, SNX32, ALOX5, ZNF396, AMBN, HSPE1, CENPO, TCF7, EMP3, PINX1, ADCY3, MMP11, ITGB6, SOX9, POP1, VWCE, RSPO1, GINS4, ASPHD2, FHL2, C8G, SLC4A4, ELAC1, CNIH2, CYP2C18, VARS1, TSPAN1, AGMAT, KIAA0930, TP53AIP1, SLC25A10, CCNJL, MYLK4, RMC1, AHNAK2, SIRPA, MPI, ELMO2, RAB3A, INHBA, DNAJB11, AGXT, RPL36A, CDC25A, UFD1, ACP5, MCOLN2, THPO, CCNJ, LPIN3, SETMAR, DBP, POLR1G, B3GNT4, SH2B2, MUC1, ATAD3A, USP27X, TIPIN, AJM1, VCP, TFEB, PSME3, ARL4D, VIM, HMCN2, PRAG1, EVA1A, TBX2, PAOX, MSRA, KIF1C, USB1, LANCL3, CTTNBP2, POLR2K, PSMD11, IL1R1, SLC2A9, TEDC1, CHRD, RASGRF1, SLC37A2, HSPA8, CAMK1D, DLX2, PRR7, LRRC4B, PSME4, CCNO, EFNB1, PROX1, EYA2, PRTN3, ST8SIA6, BSND, BCL3, FAM47E-STBD1, JAM3, PTPRN, TCOF1, RCAN1, IQSEC3, SACK1D, PCNA, ZNF10, RTN4IP1, MRPL12, ASB2, CGB5, TYW1B, TIMD4, ZHX2, STYK1, P4HA2, CST2, TRPA1, LYAR, CAVIN4, KREMEN1, PCNX3, MAOA, BRME1, IZUMO4, GRIN3B, GDF9, NOCT, SPINDOC, NCKAP5, PGM1, ROGDI, PPARGC1B, LRP2BP, EXO5, PADI1, HAVCR2, ZMPSTE24, WNT3, SERPINB2, BZW1, FTSJ3, PITPNM3, TUB, CYP1A1, TMPRSS4, PA2G4, NDRG1, HERC3, FRMD3, SNAI2, PHOSPHO1, FSTL3, FLT1, PIGW, CCDC137, HNRNPAB, LZTS1, KIF19, ABHD15, TREML2, MT1E, CHD4, ZNF395, MAPK8IP1, BHLHE40, WNT2B, TEX14, CREG2, ENTPD7, ITPK1, EFNA3, LOXL3, LTF, TSPAN2, STC1, KLHL31, IL10RA, FGD5, C8orf58, HSPA6, CCT6A, RELT, C14orf132, MRPL53, PPIL1, LILRA6, FAM89B, SLC6A9, QRICH2, KHK, KLHL35, DOCK2, TRIM3, CHRNA5, LEF1, INHBB, SYNC, POLR2L, LSM10, EIF5AL1, NEK6, FOXI1, TMEM165, EPHB2, CARD10, ABCB8, SYTL2, RRAGD, MMP17, FSCN2, SYDE1, ICMT, CENPI, JPT1, IFIT1, ANAPC7, ARHGAP45, SAP30, HTRA1, CNDP1, PYCR3, DPP7, S1PR3, UBASH3B, MARS2, PXDN, CAMKK2, IPO13, DAPK1, PODXL, NUDC, C1orf216, ACP3, CRABP2, LONRF3, NOLC1, CHAC2, ANKZF1, PDE10A, ARHGEF40, KIAA1755, LRRC15, IFIT5, GLRX2, BORCS6, CCDC27, ANKRD24, PGAM5, TST, VASN, LMNB2, NOL3, AQP1, SLC9C2, AMER1, OLFM2, LIMK1, PPP1R3C, CCT5, PHTF1, GAD1, IDH3A, PTP4A3, LIF, ARLN, BDKRB2, NUDT17, DOLK, PNMA2, PLB1, STRIP2, LHFPL6, EGLN3, PFKFB4, INSIG2, DEGS2, MAPRE2, CCNI2, FLRT1, RCSD1, GABRD, RFESD, PROSER2, TRAPPC4, COA7, FKBP5, ACLY, AMD1, DUSP15, SLC27A2, AGFG2, SRPK1, HID1, SMPDL3B, CD72, XAGE2, BRI3BP, KBTBD8, SLCO4A1, MAP4K4, RND2, KCNN1, NLRP9, CEP41, CX3CR1, SARDH, GJB3, RGPD5, STXBP4, ZNF385C, PGBD2, GPR78, HMOX1, TSPAN33, FYB1, MT1X, FASN, CSF1R, SOX7, FICD, NCKIPSD, UCHL1, ADGRA2, KCNF1, CADPS2, LIPE, PDGFRB, EFEMP2, ERO1A, LDLRAP1, HDGFL3, OPRK1, TRAM2, MYH7B, PNO1, LMNB1, ABHD3, CLCN4, CEBPB, C2CD2L, ALDOC, CXCL14, KCNK5, SYT8, MYH6, SPAG4, THBS1, PPP1R3E, LRP8, HSF4, FTH1, CGNL1, ERMAP, SHISA6, DLGAP2, ABCF2, EPHA3, SLC2A12, WIPF3, MFSD2A, MPV17L2

Column: srep34288-s1.xls-ZOT_Q_0_05-ENSEMBL_ID
Caption: Supplementary Dataset 1
Genes (841): CHORDC1, PARVA, SGMS2, RHOBTB1, TIAM1, ARHGEF17, TP73, MMP15, COXFA4L3, EIF2S2, TACC1, SLC36A1, PTPN6, UBASH3B, MAPK4, RGS4, GJC1, ALYREF, CREM, PTGDS, PLIN2, APCDD1, VGLL3, CYBRD1, SSUH2, ZNF439, NUP35, HOXC8, CTXND1, EMP1, LHX2, ACTA1, TNNT2, CLUH, MCM4, PSG6, CORO2A, ACSL3, BEAN1, MCMBP, NDUFA3, ZNF263, STOX1, FBN1, LCNL1, OSGEPL1, GAREM1, KLK6, TRAK1, SMARCA2, MFAP5, RND3, RCSD1, UNG, SELENOI, PLEKHG3, ELF1, IFIT1, NAA25, MDFI, TRA2B, RHOD, ZNF121, AMD1, PMP22, SALL4, NCOA2, DNAH6, AKR1D1, DEGS1, PGS1, GCLC, TBCA, PLK2, AEN, HOXC6, JUNB, PAQR7, SLC30A1, SACS, SLC35C1, AMOTL1, MCAM, GCNT3, EPHA4, INHBB, VAV3, HEXB, CERCAM, GIPC1, NOP58, LOC122539214, VCL, LRCH1, TACSTD2, EHD1, NOP2, ETAA1, CDH10, GALNT5, PTBP3, PIP5K1B, BTBD19, IL10RA, CBX7, DNAI1, ACVR2A, TMEM40, PIP5KL1, NKD1, SERPINE1, ADAMTS6, IFIT5, SLC2A12, OXTR, PLEKHO2, NIP7, PTS, GPAT3, HSH2D, TAB3, NKD2, SLC26A2, EXO1, MIOS, SLCO1A2, NANOS1, RNASEH2B, SMTNL2, SNCAIP, CARD10, CHML, ADAM8, URB2, DDX31, P3H2, TTC9, CDC42EP3, DHRS9, IGDCC3, FRAT2, MEIS1, RNF114, C3orf70, PSAPL1, APOL2, E2F3, GPR155, NKX3-2, RAB9A, FRK, POGLUT3, CSRP1, PCDHGB4, PSG4, EGR1, IL1R1, TNFAIP3, SUOX, ENPEP, ZNF608, GAN, TWNK, CNTRL, NDFIP2, ISG15, C1orf162, PDE2A, IFT70A, GRHL2, QSOX2, NR4A3, RHBDL3, CHLSN, HSD17B1, SPTB, LMOD1, ARRDC2, CGAS, SAMD4A, TAF4B, LIMK2, USP36, NTNG2, ADAMTS18, KCNIP2, B4GALT5, PLEKHA6, HEG1, SH2D3A, MTUS2, UTP25, SLC25A42, GALNT6, LIF, FRMD4B, ADGRF4, CLIC4, INHA, DEPTOR, TSHZ1, FMNL1, FJX1, RGL1, PLK3, LRRC45, MPZL1, STARD5, GJB4, PAQR6, KIAA0040, PTPN14, PLXDC2, APOL6, CDR2L, EPO, KLHDC1, CACNA1G, CLIC5, DAGLA, ADGRF1, TIMP2, PLA2G4F, POLR3E, SOCS3, SNX18, NFKBID, ETS1, JPH2, MBNL3, CXCL8, TRIM6, FRMD8, RXRA, MACC1, BMPER, PALLD, L3HYPDH, RAD23B, RHPN2, RNF19A, CSF2RB, ETNK1, TGFBR3, IL6, CHEK1, CDH5, FSCN1, PTPN3, GDPD5, AHDC1, PTK2B, FGFR2, NPEPPS, CTNNAL1, GVQW3, NOC3L, MIMS2, RAPGEF2, SEMA6D, ADGRL2, MYL9, IL4R, ZNF367, NR2C2AP, GLS, ST3GAL2, TMEM150C, ITGB8, MICALL1, BCLAF1, RNF217, APOL3, C3orf18, SRFBP1, COL12A1, USP43, ART4, MCM10, MYO1B, OPRK1, ABL1, HRH1, FOSB, EGR3, ZNF302, KRT20, PSG2, HSD3B1, GNL2, ST6GAL1, ANKRD1, ZNF572, RIMS3, CCNYL1, S100P, TMTC3, NTN1, SUCO, PBX4, LRRC8D, UTP15, PKP2, NOS2, ST3GAL6, NOL6, ZNF594, TTC23L, DSE, MAMDC2, SACK1G, MEIS2, PLEKHG4B, ANKRD39, SSBP1, CLN8, C6orf132, GRWD1, IRS1, STXBP6, CDK17, TNFRSF10B, SEMA7A, CLDN4, SPAG9, ZBED8, RELB, L1CAM, ZNF432, REEP3, PRRG4, PEA15, GAB2, SPTLC3, A4GALT, PAX7, RBMS2, BACH2, SEMA4C, MYC, CPEB4, C5, NLN, CREG2, TJP1, GPR37, CYTH3, STARD4, HOXB13, PTPRE, ZNF599, VSIR, ITM2A, DCTD, MTHFR, BID, FAM111B, ZNF226, CLTB, DNTTIP2, ZNF763, KCNK5, KRT8, MYEOV, MAPRE2, LYAR, NPPB, DERL3, AGL, CDC25A, SPINK5, MMP7, ZC3H6, TNFRSF21, CRB2, WDR43, ABCE1, PNO1, RNF152, TPM4, GNA12, CCDC180, LHX6, PAK1IP1, RFC3, RASAL2, LIPG, ENC1, RDH13, TNFRSF19, PANX1, EFHD2, MAGI1, THBS1, CCDC69, CNPY4, TNFRSF12A, ZBTB21, RASA2, FZD10, TRPM7, CALM2, FOXI1, SACK1D, MAB21L3, DACT1, CSRNP3, C12orf75, OVOL1, ANKRD37, CCND2, CCND1, ITGB6, GAB1, GPRC5A, APBB1IP, TRMT61A, ATP5ME, STC1, IRX4, BOK, GNL3, LIMA1, SALL2, SLC19A3, NCOA7, LRRC9, CFAP300, GPR146, GPR156, TTC7A, DUSP2, IP6K3, LRRN1, TMSB4X, ZNF233, BCL2L1, GLCE, HR, STON1, FBLIM1, IFT70B, LUZP1, NIBAN2, GRB10, NNMT, B3GALNT1, BMP6, CTSV, TIMM17A, POLR1G, CD59, GRK3, NFAT5, SFN, KRT7, SLC22A11, SLC52A1, CATSPERG, SCD5, USH1G, TP63, NUAK2, ST14, DDX21, CCDC85C, TNFAIP1, GJA3, TFPI2, CD109, LGALS14, IGSF11, OCLN, SRSF7, SLC12A3, KRT18, KLF10, MELK, PLEKHA2, ZNF175, SH3BP5, ORC6, ANXA3, POLR1B, TM4SF1, CDCP1, ANOS1, SVIL, FEN1, RALGPS1, RNF222, FCRL2, ARSI, ABCG2, CSRNP1, UBE2J1, ARAP2, ZNF318, UGCG, ACACB, DTX3L, SEH1L, RUBCNL, FAM78A, AXIN1, TSPAN10, PLEKHA4, JMJD1C, CEACAM1, NECTIN3, STC2, PDCD5, DAPP1, HYCC1, ISG20, KCNH8, ANKRD33B, ATAD2, ZMYND19, POLR3D, MYL5, TESMIN, TFRC, C4BPB, LAMC2, KNDC1, ATP8B4, FOXK2, AKAP5, HTR2C, MAP3K14, DUSP6, MAMDC4, COL1A2, MCM7, ZNF615, ANXA1, GPR87, SIPA1L1, IL2RB, TRMT1L, GUCY1A1, CEP131, CLU, ZNF562, KAT2B, SELENOW, CDHR3, F2RL1, TASOR2, ITGA2, FSIP2, PSG5, GAL, SPATS2L, KAZALD1, SLA, RASEF, BTBD10, PDCD11, GJB3, TTC34, GRHL3, GBP1, TP53TG3D, PMEPA1, SCRN2, DSG3, FGD5, PROCA1, MAFF, IFIH1, CRACDL, RASSF3, PRRG1, SUSD4, RGS16, SMAD3, SLC25A32, TEAD1, SOCS6, AGPAT5, SLC17A5, CAPN2, HECA, JCAD, NMNAT2, OASL, TRIM31, PCDH18, KAT14, CRY1, DUSP5, AHCTF1, RHOBTB2, ZNFX1, CXCL16, TRABD2A, GBGT1, DOCK4, DIAPH1, IDS, METRNL, NOP16, GLDN, CAVIN1, PAWR, CDC42EP1, FMNL2, PBDC1, WDR3, EPSTI1, SNX24, NLRP2, WWC2, TUBB2A, BIRC3, DNAJC25, PCNA, NLRP11, TRIM29, RIGI, TAP1, SRSF2, SMIM13, RAB11FIP1, IL36RN, ARHGAP21, TLR3, NOCT, SLBP, DIRAS1, RBBP8NL, PLAT, AMOT, FLNB, WWC1, PHACTR1, PRODH, PCDHGA9, SYNPO, NOP56, PARP9, IRAK4, ANO6, PDLIM3, SCN8A, RASGEF1B, MAB21L4, RDH10, MAK16, RBM12, PRPF4, ARMH4, CATIP, EPN3, SYTL2, MYO1E, LAYN, SORBS1, TAP2, CDC14A, CMTM3, HTR4, PPP1R3C, OGFR, DIRAS2, LMX1B, ITPKC, PXDN, LIFR, PLAU, PLAUR, APH1B, GRAMD2A, VGLL1, RAB31, AFAP1L2, KCNK1, ARRDC4, LHFPL6, ATG101, SENP5, LATS2, MYBBP1A, EFNB2, BASP1, RTKN, TUBB6, CLDN3, FOSL1, ZFP42, BARD1, CD55, NFATC2, IRF1, ATP8A2, HDAC9, EGR2, JAK1, TMEM250, GALT, SULF2, GABRB3, RGS9, SLC2A8, SIX4, SS18L1, KIF19, APOL4, STEAP4, IGFBP3, CASP7, STK10, OXSR1, PDLIM2, MAPKAPK2, KCTD3, ERVMER34-1, ITPRID2, URB1, MARCHF9, WNT9A, CSNK1E, CDKN2AIP, POLR1C, CBFB, MVB12B, ITGA6, PDGFB, SLC20A2, XYLT2, MYCN, CA5B, ZNF613, ACTN1, RAB3IP, NAB2, XYLT1, EPS8L1, SLC25A25, CFAP57, TMEM64, RSRC2, AUNIP, RRP12, ZNF512B, CALD1, FGFBP1, EPHA2, LPP, ALG2, EFS, MERTK, POU6F2, HOXC13, HSPB8, TNNT3, ITPRIPL2, PHLDB2, AKR1B10, SIK3, DDX5, PIM1, TP53INP1, NAB1, CLIP2, APBB2, POU6F1, INPP4B, NIFK, TGM2, CNN3, GRID2IP, PSTPIP2, SLC8A1, SCARA3, NR4A1, SEMA3F, GNB4, SERPINB8, OLFML1, EPHA1, SLC16A13, CEP85L, TUFT1, TVP23A, LDLR, MUC15, MCM2, DENND1C, ADGRL3, CDC6, NRCAM, HIVEP1, NOTUM, LAMP3, ABHD4, E2F1, SLC34A2, KIFC3, ARHGDIB, LBH, DENND5A, EVC2, WTIP, TMEM200A, TAGLN, NT5DC3, EMP2, SLC16A10, SBSPON, TXNRD1, AKAP12, E2F2, SMAGP, TRIO, CYP1A1, TENM4, COPS3, SKP2, GTPBP4, CFAP65, SPOPL, TSR1, KLHL29, ULK1, ENTPD4, SEMA3D, AVPI1, CCNE2, ENDOD1, CCDC8, SLC2A10, KLF4, SVEP1, FERMT2, KRCC1, GUCY1A2, CEP250, PPRC1
